Source: Rummagene, which extracts columns of genes from supplementary tables. Genes are given as human symbols even where the study used another organism, and not in the table's order.

Genes (2480): A3GALT2 AACS ABCA1 ABCA13 ABCA5 ABCA7 ABCB6 ABCC5 ABCC6 ABCD1 ABHD12B ABHD16A ABHD2 ABHD4 ABHD5 ABITRAM ABTB2 ACAA1 ACAD10 ACAD11 ACIN1 ACOT9 ACP2 ACP3 ACP6 ACSF3 ACSL1 ACSL5 ACTL6A ACTMAP ACTN1 ACTR2 ACTR3 ACTR6 ACTR8 ADAM15 ADAM8 ADAM9 ADAMTSL4 ADCY4 ADGRE1 ADGRE2 ADGRE3 ADGRE5 ADGRG3 ADISSP ADM ADPRS ADRM1 AFF2 AGAP2 AGER AGFG1 AGO1 AGO3 AGO4 AGPAT2 AGPS AGTPBP1 AHSA1 AICDA AIDA AIM2 AKAP3 AKAP8L AKTIP ALDH2 ALDH3B1 ALDH6A1 ALG12 ALG5 ALKBH1 ALKBH3 ALKBH4 ALOX5 ALOX5AP ALPK1 ALPK3 ALPL ALYREF AMDHD2 AMZ2 ANAPC11 ANAPC13 ANAPC16 ANAPC2 ANAPC7 ANGPTL1 ANKDD1B ANKRD13A ANKRD13D ANKRD2 ANKRD34B ANKRD50 ANKRD54 ANKRD9 ANO10 ANO7 ANPEP ANTXR2 ANXA3 ANXA9 AP1G1 AP1M1 AP3D1 AP3S1 AP4E1 AP4M1 APAF1 APBA3 APH1A APLN APOBR APPBP2 APPL1 APPL2 AQP9 AQR ARAF ARAP2 ARAP3 ARFGAP2 ARFGEF2 ARHGAP19 ARHGAP22 ARHGAP26 ARHGAP27 ARHGAP30 ARHGAP4 ARHGAP45 ARHGAP9 ARHGDIA ARHGEF17 ARHGEF18 ARID4B ARL11 ARL2BP ARL6IP1 ARL8A ARLN ARMC7 ARPC1A ARPC1B ARPC4 ARSG ASAH1 ASB14 ASB16 ASH2L ASL ASPDH ASPH ASRGL1 ATAD2B ATAD3A ATAD3B ATE1 ATF2 ATF6 ATF7 ATG2A ATG4C ATG7 ATOSB ATP11A ATP13A2 ATP23 ATP2A3 ATP2B4 ATP2C2 ATP5F1B ATP6V0A1 ATP6V1E1 ATP6V1G2 ATP6V1H ATP7A ATP8B3 ATRIP ATXN7L3 AURKA AVIL AVPR2 B2M B3GAT3 B4GALT5 BACH1 BAG1 BAG4 BAP1 BASP1 BAZ1A BAZ1B BAZ2B BCAM BCAP31 BCAS2 BCAS3 BCKDK BCL2L1 BCL2L11 BCL7B BCLAF3 BCORL1 BCS1L BDP1 BEST1 BICRA BICRAL BID BIN2 BIRC6 BKGD BLOC1S4 BLTP3B BMERB1 BMP2K BMX BNIP5 BORCS8 BPI BPNT1 BRAP BRCA2 BRD8 BRD9 BRI3BP BRIP1 BROX BRPF3 BRWD1 BST1 BST2 BTBD1 BTG2 BTK BTNL8 BUD13 BUD31 BYSL BZW1 C11orf21 C11orf42 C14orf119 C15orf40 C18orf54 C19orf25 C19orf38 C1QA C1QC C1RL C1orf122 C1orf174 C1orf226 C1orf56 C2 C2orf42 C3orf62 C4orf33 C5AR2 C5orf24 C9orf78 CA14 CAB39 CACNA1E CACNG6 CACTIN CACUL1 CALCOCO1 CALCOCO2 CAMK1 CAMK2G CAMKK1 CAMTA2 CANT1 CAPG CAPN7 CAPNS2 CAPRIN1 CARD19 CARHSP1 CARS1 CATIP CAVIN1 CBFA2T3 CBFB CBX3 CCAR1 CCDC124 CCDC125 CCDC15 CCDC170 CCDC174 CCDC57 CCDC59 CCDC88A CCDC88B CCL24 CCM2 CCNB1 CCNG1 CCNI CCNJL CCNL1 CCNL2 CCNQ CCNYL1 CCP110 CCPG1 CCSAP CCT3 CCT4 CCT5 CD164 CD2BP2 CD302 CD55 CD82 CD9 CDA CDAN1 CDC123 CDC23 CDC25A CDC25C CDC26 CDC27 CDC34 CDC45 CDC6 CDC73 CDCA2 CDCA5 CDCA7 CDCA8 CDH4 CDK11A CDK11B CDK12 CDK14 CDK16 CDK17 CDK2AP1 CDK5RAP1 CDV3 CEACAM1 CEACAM19 CEACAM3 CEACAM4 CEACAM6 CEACAM8 CEBPA CEBPB CEBPE CEBPZ CENATAC CENPC CENPE CENPK CENPL CENPP CENPU CEP131 CEP152 CEP162 CEP295 CEP295NL CEP44 CEP78 CEP89 CEP97 CES2 CFAP119 CFB CFLAR CFP CHAF1A CHCHD5 CHCHD7 CHD4 CHDH CHEK1 CHERP CHGA CHI3L1 CHKA CHMP1A CHMP2A CHMP5 CHORDC1 CHP1 CHRNA10 CHRNE CHST15 CHTF18 CHTOP CHUK CIAO1 CIRBP CIT CKAP2L CKAP5 CKLF CLDN11 CLDN9 CLEC12B CLEC16A CLEC1B CLEC5A CLIC1 CLIP1 CLK2 CLP1 CLPTM1 CLTCL1 CMBL CMTM1 CMTM4 CNN2 CNOT1 CNOT10 CNOT11 CNOT3 CNOT7 CNTF CNTLN CNTRL COA6 COCH COG4 COG7 COG8 COL17A1 COL23A1 COLEC12 COLGALT1 COMMD2 COP1 COPE COPS7A COPS9 COQ8B COQ9 CORO1A CORO1C CORO7 COTL1 COX4I1 COX6A2 CPD CPEB2 CPEB3 CPNE2 CPNE9 CPSF1 CPSF2 CR1 CREBRF CREBZF CRISP2 CRISP3 CRK CRNKL1 CSAD CSF2RA CSF2RB CSF3R CSNK1D CSNK1G2 CSNK2A2 CSNK2B CSRP2 CSTA CSTF2 CTBP1 CTBP2 CTDP1 CTDSP1 CTNNAL1 CTNNBIP1 CTPS2 CTRL CTSC CTSS CTSZ CUEDC1 CUL9 CWC22 CXCR1 CXCR2 CXorf65 CYB5R3 CYBA CYBB CYBC1 CYBRD1 CYP26B1 CYP27B1 CYP2D7 CYP4F2 CYP4F3 CYRIA CYSTM1 CZIB DAAM2 DACH1 DAGLB DAPK1 DAPK2 DAPK3 DARS2 DBR1 DCAF11 DCAF12 DCDC2B DCLRE1C DCP2 DCTN2 DDAH2 DDIT3 DDOST DDX1 DDX23 DDX27 DDX39B DDX3X DDX46 DDX49 DDX50 DDX52 DDX55 DDX6 DDX60L DEDD2 DELE1 DENND1C DENND2C DENND3 DENND4B DENND5A DENR DEPDC1 DERL2 DGAT1 DGAT2 DGKA DGKG DHFR DHRS9 DHRSX DHX34 DHX38 DIPK1B DKC1 DLD DLGAP5 DLK2 DMXL2 DNA2 DNAH1 DNAJA1 DNAJA2 DNAJB11 DNAJC10 DNAJC2 DNAJC8 DNAJC9 DNASE1L1 DNASE1L2 DNMBP DNTTIP1 DNTTIP2 DOCK2 DOCK5 DOCK8 DOT1L DPF2 DPP7 DPP9 DPY30 DR1 DRAM1 DRC2 DRC9 DUSP1 DUSP12 DUSP6 DXO DYNC1H1 DYNC1LI2 DYNLRB1 DYRK4 DYSF E2F4 E4F1 EAF2 EAPP ECE1 ECH1 ECI1 ECT2 EDF1 EDRF1 EEF1A1 EEF1G EEF2 EEPD1 EFCAB11 EFEMP2 EFHB EFHC2 EFHD2 EGLN2 EI24 EIF1 EIF1AD EIF2AK1 EIF2B4 EIF2S3 EIF3D EIF3G EIF3K EIF4A3 EIF4B EIF4EBP1 EIF4EBP3 EIF4G2 EIF4G3 EIF5 ELAVL1 ELF3 ELL ELMOD3 ELP1 EMC10 EMC6 EMC7 EME2 EML3 EMSY ENC1 ENDOU ENKD1 ENTPD1 ENTPD7 EP400 EPB41L4A EPDR1 EPG5 EPN1 EPOR EPRS1 EPS15L1 ERCC3 ERCC6 ERLIN2 ESPL1 ESRRA ETFB ETHE1 EVI5 EVI5L EXD3 EXOC6 EXOSC1 EXOSC4 EXOSC8 EYA3 EZH1 F12 F2RL3 F5 FAAP100 FAAP20 FADD FAM114A1 FAM114A2 FAM120AOS FAM13B FAM151B FAM168B FAM174C FAM177A1 FAM177B FAM20A FAM228B FAM229A FAM50A FAM53C FANCD2 FANCI FANCL FAR2 FASTKD1 FASTKD2 FASTKD4 FAU FAXDC2 FBRS FBXL22 FBXL5 FBXO40 FBXO45 FBXO46 FBXO6 FBXW5 FCAR FCGR2A FCGRT FCHO1 FCHO2 FCN1 FCN3 FCRLB FEM1C FERMT3 FES FFAR2 FGD3 FGF22 FICD FIRRM FKBP15 FKBP3 FKBP9 FLII FLNA FNBP4 FNDC11 FNDC9 FOS FOSB FOXK2 FOXM1 FOXO4 FOXP3 FOXRED2 FPR1 FPR2 FPR3 FRAT2 FRMD8 FRY FSD1L FTH1 FTL FUCA1 FUZ FXR1 FYB1 G0S2 G6PD GAA GAB1 GAB3 GABARAPL2 GABPA GADD45B GADD45G GAK GANAB GANC GAPT GAPVD1 GAS2L3 GAS7 GATC GCC2 GCDH GCNT7 GDE1 GDI1 GEMIN2 GEMIN5 GEMIN7 GET1 GFPT1 GGA1 GGNBP2 GGT1 GHRL GIN1 GINM1 GIT2 GK GLB1 GLB1L GLI1 GLMN GLOD4 GLRX2 GLT1D1 GLT8D1 GLTPD2 GLUL GLYCTK GLYR1 GMFG GMPR2 GNB4 GNG10 GNG5 GNG7 GNL2 GNL3L GNMT GNPDA1 GNPTG GNRH1 GOLGA4 GOLIM4 GON4L GOT1 GP9 GPANK1 GPAT3 GPATCH3 GPBP1 GPC2 GPCPD1 GPKOW GPR107 GPR137 GPR141 GPR160 GPR171 GPR34 GPR4 GPS1 GPSM2 GPX3 GPX4 GRIK5 GRINA GRIPAP1 GRN GRPR GSAP GSDMC GSK3A GSR GTF2A1 GTF2F1 GTF2H1 GTF3C3 GTPBP1 GUCD1 GXYLT1 GYG1 GYS1 H3-3A HACL1 HADHA HADHB HAPSTR1 HAS1 HAUS1 HCAR3 HCCS HCK HCLS1 HCN2 HDAC6 HEATR5B HEATR6 HECTD1 HECW2 HELB HELZ2 HERC4 HERPUD1 HEXB HGS HHEX HHLA2 HIF1AN HINFP HIPK3 HK3 HLA-A HLA-DRB5 HLA-E HLA-F HLX HM13 HMGN1 HMGXB4 HMMR HMOX1 HNRNPA3 HNRNPC HNRNPH1 HNRNPH3 HNRNPK HNRNPL HNRNPM HNRNPUL1 HOMER3 HP1BP3 HPS3 HRH2 HRH4 HSD17B4 HSD3B7 HSDL2 HSP90B1 HSPA1B HSPA1L HTATSF1 HTRA3 HTRA4 HYCC2 IARS1 IARS2 ICA1 ICAM1 ICAM3 ICAM5 ID1 IDH1 IDH3G IFI16 IFI30 IFI35 IFIT2 IFITM1 IFITM10 IFNAR2 IFNGR2 IFT25 IFT27 IFT46 IGF2R IGFLR1 IGHMBP2 IK IKBIP IKBKG IL13RA1 IL17RB IL18 IL18BP IL18R1 IL18RAP IL1B IL1R1 IL1R2 IL1RN IL27 IL2RG IL36R IL6R ILDR1 ILK IMPA2 INAVA ING2 ING4 ING5 INO80D INPP5K INTS1 INTS10 INTS13 INTS15 INTS2 IP6K1 IPCEF1 IPO4 IQCB1 IQCE IQGAP1 IRAG1 IRAG2 IRAK1 IRAK2 IRAK3 IRF1 IRF2 IRF7 IRF9 IRGQ IRS2 ISCU ISY1 ITCH ITGA9 ITGAL ITGAM ITGAX ITGB2 ITM2B ITPKC JAK2 JDP2 JMJD6 JPT1 KANSL1L KANSL3 KATNAL1 KBTBD4 KCNAB1 KCND1 KCNE3 KCNE5 KCNH3 KCNJ15 KCNJ2 KCNK5 KCNK7 KCNS1 KCTD7 KCTD9 KDM1B KDM2A KDM3A KDM3B KDM4B KDM5B KDM5C KDM7A KGD4 KHDC4 KHNYN KIAA0319L KIAA0513 KIAA0753 KIAA0825 KIAA0930 KIAA2013 KIF13A KIF17 KIF18B KIF1C KIF23 KIF24 KIF3C KIF4A KIR2DL3 KLF7 KLHL12 KLHL2 KLHL20 KLHL28 KLK11 KMT2D KMT5A KMT5B KMT5C KNTC1 KPNB1 KRCC1 KRT13 KRT14 KRT16 KRT17 KY L1CAM L3MBTL2 LAGE3 LAMB1 LAMTOR1 LAMTOR5 LARP4B LAS1L LASP1 LAT2 LATS2 LBR LCN2 LDHA LENG1 LENG8 LENG9 LETMD1 LIAS LILRB2 LILRB3 LILRB5 LIMD2 LIMK2 LIN37 LIN54 LIN7A LIN9 LIPM LITAF LKAAEAR1 LLPH LMAN2 LMAN2L LMBR1L LMF2 LMO4 LMTK1 LMTK2 LOC102724594 LONP2 LOXHD1 LPCAT2 LPCAT3 LPGAT1 LRCH4 LRFN1 LRG1 LRMDA LRP3 LRRC17 LRRC23 LRRC34 LRRC75A LRRC75B LRRK1 LRTOMT LRWD1 LSM10 LSM12 LSM14B LTA4H LTAP1 LTB4R LTBR LTN1 LY6G5B LY6G6F LY75 LYL1 LYN LYPLA1 LYSMD1 LYZ LZIC M1AP MACROH2A1 MAD1L1 MADD MAEA MAFK MAGIX MAGOH MAMDC4 MAMLD1 MAN1B1 MAN2B1 MANBA MANSC1 MAP1LC3B MAP1LC3B2 MAP2K2 MAP2K3 MAP3K11 MAP3K12 MAP3K2 MAP3K20 MAP3K8 MAP4K2 MAP7D2 MAPK1 MAPK13 MAPK14 MAPK1IP1L MAPK8IP3 MARCKS MARK3 MAST2 MASTL MBD2 MBD4 MBD6 MBOAT1 MBOAT7 MBP MCL1 MCOLN1 MCTP2 MEA1 MEAF6 MED1 MED12 MED12L MED13 MED14 MED16 MED17 MED18 MED20 MED28 MED31 MED4 MED6 MEF2B MEFV MEGF9 MEMO1 MEN1 MERTK MESP1 METTL13 METTL4 METTL5 MFN1 MFN2 MFSD12 MFSD6L MGAT4B MGLL MGME1 MGRN1 MIA2 MIB1 MICALL2 MIDN MIEF2 MIIP MINAR1 MINDY1 MINDY2 MIS12 MISFA MISP3 MKLN1 MKNK1 MKRN1 MKRN2 MLC1 MLH1 MLKL MLX MMADHC MME MMGT1 MMP8 MMP9 MNDA MON2 MORC3 MOSPD2 MOSPD3 MOXD1 MPIG6B MPP1 MPPE1 MPST MROH1 MROH6 MROH7 MRPL47 MRPL49 MRPS11 MRPS35 MS4A2 MS4A3 MS4A6A MSL1 MSL3 MSRA MSRB1 MSS51 MTCH2 MTF1 MTHFR MTHFSD MTM1 MTMR14 MTMR6 MTREX MTRF1L MUSTN1 MVB12B MVK MX2 MYBL2 MYBPC3 MYBPHL MYD88 MYL6 MYNN MYO18A MYO1F MYO1G MYO7B MYO9B MYPOP MYSM1 MZF1 NAA10 NAA35 NAA60 NADK NAMPT NAPG NARF NAT14 NBPF1 NBR1 NCBP3 NCF2 NCF4 NCKAP1L NCKIPSD NCOA6 NCR3 NDC1 NDEL1 NDOR1 NDST1 NDST2 NDUFA11 NDUFA3 NDUFA9 NDUFAF7 NDUFB4 NDUFB5 NDUFS1 NDUFS3 NDUFS6 NECTIN1 NECTIN2 NEDD1 NEK6 NELFB NELFE NEU1 NEURL2 NFAM1 NFE2 NFIL3 NFKBIA NFKBIB NFRKB NFU1 NFX1 NGLY1 NHLRC1 NIBAN1 NINJ1 NINJ2 NIPAL2 NIPBL NIPSNAP3A NKG7 NLRC4 NLRP1 NLRP12 NLRX1 NME3 NME6 NMNAT1 NMRK1 NOAZFP NOL8 NOP10 NOS1AP NOTCH1 NOTCH2 NOXRED1 NPHP3 NPL NPLOC4 NPR1 NQO2 NR1I3 NR2C1 NR2C2AP NRAS NRBP1 NRDC NRN1L NSD1 NSD3 NSRP1 NSUN3 NT5C2 NT5C3A NT5DC4 NUCB1 NUDCD2 NUDCD3 NUDT21 NUDT22 NUDT4 NUMB NUP107 NUP153 NUP160 NUP214 NUP37 NUP50 NUP62 NUP85 NXF1 OAS3 OAT OAZ2 OCRL ODAD3 ODF2 ODR4 OGDH OGFOD2 OGG1 OIT3 OLR1 OOSP1 OPN1SW OR52K1 OR52K2 OR52W1 ORAI2 ORAI3 ORC2 ORC5 ORMDL2 OS9 OSBPL2 OSBPL5 OSGEP OSGIN2 OSM OTUD5 P2RX1 P2RY14 P2RY2 P2RY6 P4HB PABPC1L PABPC4 PABPN1 PADI2 PADI4 PAF1 PAFAH1B2 PAK2 PANX2 PAPSS1 PAPSS2 PAQR7 PARD6A PARD6B PARK7 PARN PARP11 PARP14 PARP9 PARPBP PATL1 PAX8 PBRM1 PBX2 PBXIP1 PCBP2 PCBP3 PCDHGB6 PCGF6 PCIF1 PCM1 PCMT1 PCNX3 PCP2 PCP4L1 PCSK1N PCSK7 PCYT1A PDCD10 PDCD6IP PDE1B PDE6H PDK1 PDLIM7 PDXK PDZD8 PEAK1 PEAK3 PECR PELI1 PET100 PEX10 PF4V1 PFDN6 PFKFB4 PFN4 PGAP2 PGAP6 PGD PGLYRP1 PGLYRP4 PGM2 PHF11 PHF6 PHKA2 PHRF1 PHTF1 PI4KA PI4KB PIGA PIGB PIGV PIK3AP1 PIK3CA PIK3R4 PIK3R6 PIKFYVE PIN4 PINK1 PIP5K1A PIP5K1B PIP5K1C PIR PITPNA PITPNM1 PKD1L3 PLA2G4A PLAU PLAUR PLBD1 PLCD3 PLCD4 PLCG2 PLD1 PLD6 PLEKHA2 PLEKHB2 PLEKHJ1 PLIN3 PLIN4 PLK1 PLOD1 PLOD2 PLOD3 PLP2 PLPBP PLSCR1 PLSCR4 PLTP PLXNB3 PLXNC1 PMF1 PMPCA PMPCB PNN PNPLA1 PNPLA2 PNPLA6 POC5 POLI POLR2E POLRMT POM121 POMK POMP POP1 PPA2 PPDPF PPEF1 PPFIA1 PPFIA4 PPIB PPID PPIG PPIP5K2 PPL PPM1D PPM1F PPM1M PPP1R12C PPP1R15A PPP1R21 PPP1R8 PPP2R1B PPP2R2A PPP2R3B PPP2R3C PPP2R5B PPP2R5D PPP4C PPP4R1 PPP4R3B PPP5C PPWD1 PRAM1 PRC1 PRDM10 PRKAB1 PRKACA PRKCD PRKCSH PRKD2 PRKRA PRMT2IP PROC PROK2 PRPF31 PRPF4 PRPF6 PRPF8 PRR12 PRR14 PRRC2A PRSS36 PRSS53 PRUNE1 PSEN1 PSKH1 PSMA3 PSMA7 PSMB9 PSMC2 PSMC5 PSMC6 PSMD2 PSMD7 PSMD8 PSMD9 PSMF1 PSPC1 PSPN PSTPIP2 PTAFR PTBP3 PTEN PTGES PTGS1 PTGS2 PTH2R PTOV1 PTPA PTPMT1 PTPN11 PTPN12 PTPN18 PTPN22 PTPN6 PTPRE PUS3 PUS7L PXK PYCARD PYGL PYGM QPCT QSER1 R3HCC1L R3HDM1 R3HDM2 R3HDM4 RAB11B RAB11FIP1 RAB13 RAB19 RAB24 RAB31 RAB32 RAB35 RAB3GAP1 RAB3GAP2 RAB43 RAB5A RAB5IF RAB6A RABEPK RABGEF1 RAC2 RAD17 RAE1 RALB RALGAPA2 RAMAC RANBP10 RANBP2 RAP2C RAPGEFL1 RARS1 RASAL3 RASGEF1A RASGRP4 RASSF2 RAVER1 RBBP4 RBCK1 RBM10 RBM18 RBM27 RBM38 RBM39 RBM47 RBM5 RBM6 RBMX RBPJ RBSN RBX1 RCBTB2 RCC1 RCHY1 RCN3 RCVRN RDH5 REC8 REEP5 RELB RELL1 RENBP RER1 RESF1 RFLNB RFWD3 RGL2 RGL3 RGL4 RGS18 RGS19 RHBDF1 RHOQ RHOT1 RHOT2 RICTOR RIF1 RILPL1 RILPL2 RIN3 RIT1 RLIG1 RLIM RMP24 RNASEH1 RNASEH2A RNF114 RNF122 RNF13 RNF130 RNF135 RNF138 RNF14 RNF144B RNF145 RNF181 RNF185 RNF20 RNF213 RNF222 RNF24 RNF25 RNF31 RNF39 RNF40 RNF41 RNGTT ROGDI ROM1 ROMO1 ROPN1L RPA1 RPA2 RPAP3 RPGR RPIA RPL10 RPL19 RPL24 RPL27A RPL28 RPL35A RPL37 RPL6 RPL7L1 RPN1 RPRD1B RPS27L RPS3A RPS6KA1 RPS6KA4 RPS6KB1 RPS7 RPS9 RPUSD1 RPUSD3 RRAGC RRAGD RRAS RRBP1 RRM1 RRM2 RRP12 RRP36 RSKR RSPH1 RSPH3 RTF2 RTL5 RTN3 RTTN RUBCNL RUFY1 RUFY2 RWDD3 S100A1 S100A12 S100A14 S100A16 S100A2 S100A3 S100A5 S100A7 S100A8 S100A9 S100P SAFB2 SALL2 SAMD15 SAMSN1 SANBR SAP130 SAP25 SAP30L SAPCD1 SARNP SART1 SASH3 SASS6 SAXO6 SBF2 SBNO1 SBNO2 SCFD1 SCLT1 SCN5A SCNM1 SCRN3 SCYL1 SCYL2 SDF2 SDF4 SDHB SDR39U1 SEC13 SEC16A SEC23A SEC23IP SEC61A1 SEC61B SEC61G SECISBP2 SECISBP2L SELENOO SELENOS SELL SELPLG SEMA4A SENP1 SERPINA1 SERPINB1 SESN2 SESTD1 SETD1B SETD6 SETDB1 SF1 SF3A3 SF3B6 SFPQ SFT2D2 SFTPD SGMS2 SGO1 SGSM2 SH2B2 SH2D4A SH3GL1 SH3PXD2B SH3RF3 SHC1 SHISA5 SHKBP1 SHOC2 SHPK SIGLEC10 SIGLEC12 SIGLEC16 SIGLEC5 SIGLEC7 SIGLEC8 SIGLEC9 SIK2 SIKE1 SIRAL1 SIRPA SIRPB2 SIRT1 SIRT2 SIRT6 SIRT7 SKIC2 SKIL SLA SLC10A1 SLC11A1 SLC12A6 SLC15A2 SLC15A4 SLC16A14 SLC16A3 SLC16A5 SLC16A6 SLC17A5 SLC18A2 SLC19A1 SLC20A1 SLC22A14 SLC22A15 SLC22A4 SLC25A10 SLC25A11 SLC25A16 SLC25A3 SLC25A37 SLC25A40 SLC25A44 SLC26A6 SLC26A8 SLC27A3 SLC28A3 SLC2A3 SLC30A6 SLC35E1 SLC35E2B SLC36A4 SLC37A1 SLC37A3 SLC39A5 SLC39A6 SLC43A2 SLC43A3 SLC44A1 SLC44A2 SLC45A4 SLC48A1 SLC4A9 SLC66A2 SLC6A6 SLC7A10 SLC9A4 SLC9A6 SLC9A8 SLF1 SLF2 SLIRP SLTM SMAD4 SMARCAL1 SMC2 SMCHD1 SMCR8 SMG5 SMG8 SMIM12 SMIM14 SMIM22 SMNDC1 SMU1 SNAP29 SNF8 SNN SNORC SNRK SNRNP200 SNRNP25 SNRNP40 SNRNP48 SNRPB SNRPD3 SNTB2 SNUPN SNX10 SNX14 SNX17 SNX19 SNX21 SNX27 SNX32 SNX4 SNX6 SON SORCS2 SORL1 SOS2 SP100 SP110 SPACA6 SPAG9 SPAST SPATA1 SPATA32 SPATA33 SPECC1L SPI1 SPINT1 SPNS2 SPOPL SPPL2B SPTLC1 SQSTM1 SRCAP SRGN SRP14 SRP19 SRP54 SRPK1 SRPK3 SRPRA SRSF6 SRSF7 SRSF9 SS18L1 SSH1 SSH3 SSNA1 SSPN SSR2 SSR4 SSU72 ST14 ST3GAL2 ST3GAL4 ST7L STAG2 STAM2 STAR STARD8 STAT5A STAU2 STEAP4 STK26 STK35 STK38 STK38L STK4 STK40 STPG4 STT3A STX10 STX11 STX12 STX1B STX3 STX4 STX5 STXBP2 STXBP5 STYXL1 SUCNR1 SUCO SUDS3 SUGP1 SUGP2 SUMO2 SUOX SUPT5H SUPT6H SUSD1 SUV39H2 SUZ12 SVIL SWAP70 SWSAP1 SYCP3 SYK SYN1 SYNC SYNCRIP SYNE1 SYNJ1 SYNRG SYTL3 TAB3 TACSTD2 TADA3 TAF1 TAF10 TAF1D TAF2 TAF4 TAGAP TAGLN2 TALDO1 TAMM41 TANGO2 TAP1 TAPBP TARM1 TARS2 TASL TAX1BP3 TBC1D1 TBC1D10C TBC1D17 TBC1D9B TBKBP1 TBL1X TBXAS1 TCEA1 TCF3 TCHP TCIRG1 TCN1 TCP1 TCP11L1 TCP11L2 TDG TECPR2 TEKT2 TELO2 TEPSIN TERF2 TESC TESK2 TET2 TFAM TFE3 TFEB TFPT TGM2 TGM3 TGS1 THAP1 THOC2 THRAP3 THUMPD3 THYN1 TICRR TIGD3 TIMELESS TIMM22 TIMMDC1 TIMP2 TINF2 TIPARP TIPE2 TIPRL TIRAP TK2 TKT TLE3 TLN1 TLR1 TLR4 TLR6 TLR8 TLR9 TM2D2 TM9SF4 TMA7 TMC4 TMC6 TMCC1 TMCC3 TMCO6 TMED2 TMED8 TMED9 TMEM106A TMEM11 TMEM126B TMEM132A TMEM154 TMEM164 TMEM167B TMEM169 TMEM170B TMEM183A TMEM184A TMEM187 TMEM208 TMEM216 TMEM234 TMEM238 TMEM273 TMEM38A TMEM39B TMEM52B TMEM63B TMEM68 TMEM86B TMEM87B TMEM88 TMEM92 TMEM9B TMOD3 TMUB1 TNFAIP2 TNFAIP6 TNFRSF10C TNFRSF14 TNNI2 TNNT1 TNPO1 TNPO2 TNPO3 TNRC18 TOM1 TOMM40L TONSL TOP1MT TOP2A TOP3A TOP3B TOPBP1 TOR1A TOR1AIP1 TOR1AIP2 TOR1B TOR4A TOX4 TP53BP2 TPD52L2 TPM1 TPR TPRG1L TPRKB TRAF2 TRAF7 TRAIP TRAM1 TRAPPC14 TRAPPC6B TRAPPC9 TREM1 TREM2 TREML2 TREX1 TRIAP1 TRIB1 TRIM28 TRIOBP TRIP13 TRIP4 TRMT112 TRMT2B TRMT6 TRNAU1AP TRPC4AP TRPM6 TRPM7 TRPV1 TRRAP TSEN34 TSFM TSLIG3C TSPAN16 TSPAN32 TSPO TSR3 TSSK3 TST TTC1 TTC38 TTC4 TTC8 TTL TTLL3 TTLL7 TUBA4B TUBB TUBB4B TUBD1 TUBGCP3 TUBGCP6 TUG1 TUT7 TWF1 TXLNA TXN TXNDC17 TXNDC2 TYK2 TYW1B U2AF1 U2AF2 UBA1 UBA3 UBA52 UBAC1 UBALD1 UBAP1 UBAP2L UBE2C UBE2D1 UBE2I UBE2J1 UBE2L6 UBE2M UBE2S UBE2W UBE2Z UBE3C UBE4B UBL5 UBN1 UBR2 UBR3 UBTD1 UBTD2 UBXN4 UBXN6 UFD1 UFM1 UGGT1 UHMK1 UNC119B UNC93B1 UPF2 UQCC6 UQCR11 USHBP1 USO1 USP19 USP32 USP34 USP39 USP4 USP8 USPL1 UTP11 UTP20 UTP6 VAMP7 VAV1 VCL VCPKMT VDR VEGFA VEPH1 VIPAS39 VIRMA VLDLR VMO1 VMP1 VPS26B VPS28 VPS29 VPS35 VPS35L VPS39 VPS8 VRK3 VSIG10L VSIG4 VSTM1 VSTM2L VTI1A VWCE WAC WAPL WARS1 WAS WASHC3 WASHC5 WBP11 WDFY3 WDFY4 WDHD1 WDR11 WDR13 WDR24 WDR26 WDR44 WDR45 WDR55 WDR59 WDR62 WDSUB1 WEE1 WFDC1 WHAMM WHR1 WIPF2 WIZ WLS WSB2 WWC3 WWP2 WWTR1 XAB2 XIAP XPNPEP2 XPO6 XRCC1 XRCC2 XRCC5 XRN1 YIPF3 YIPF4 YIPF5 YIPF6 YJU2 YOD1 YPEL3 YRDC YTHDC2 YWHAZ ZBED1 ZBED6 ZBTB6 ZC3H11A ZC3H12A ZC3H13 ZC3H6 ZC3H7B ZC3H8 ZCCHC9 ZDHHC12 ZDHHC19 ZDHHC5 ZDHHC6 ZFAND2A ZFC3H1 ZFPL1 ZFTRAF1 ZFYVE1 ZKSCAN7 ZMAT2 ZMIZ2 ZMPSTE24 ZMYM2 ZMYM5 ZNF10 ZNF140 ZNF142 ZNF143 ZNF146 ZNF174 ZNF189 ZNF200 ZNF226 ZNF263 ZNF266 ZNF267 ZNF281 ZNF3 ZNF333 ZNF335 ZNF33A ZNF33B ZNF346 ZNF35 ZNF384 ZNF397 ZNF41 ZNF417 ZNF426 ZNF430 ZNF438 ZNF487 ZNF513 ZNF516 ZNF524 ZNF574 ZNF586 ZNF587 ZNF622 ZNF623 ZNF628 ZNF646 ZNF655 ZNF668 ZNF669 ZNF687 ZNF699 ZNF7 ZNF707 ZNF75A ZNF791 ZNF852 ZNF93 ZNFX1 ZNHIT1 ZPR1 ZRANB2 ZSCAN25 ZSCAN26 ZSCAN32 ZXDC
Column: 41467_2026_72543_MOESM9_ESM.xlsx-patient_group_signature_genes-Unnamed_3

Paper: PMC13434788 (part 2 of 2)
